Paper: PMC8609402
Source: Rummagene, which extracts columns of genes from supplementary tables. Genes are given as human symbols even where the study used another organism, and not in the table's order.

Column: NIHMS1722974-supplement-source_data_fig__1_xlsx.xlsx-fig_1g-Unnamed_0; NIHMS1722974-supplement-source_data_extended_fig__1_xlsx.xlsx-Extended_fig_1c-Unnamed_0
Genes (23): CCL11 CCL17 CCL2 CCL20 CCL3 CCL4 CXCL1 CXCL10 CXCL11 CXCL5 CXCL9 IL10 IL11 IL13 IL15 IL17A IL18 IL2 IL27 IL4 IL6 TNF TSLP
